Paper: PMC9923026
Source: Rummagene, which extracts columns of genes from supplementary tables. Genes are given as human symbols even where the study used another organism, and not in the table's order.

Column: Table1.xlsx-Table_S5-Unnamed_5
Caption: Click here for additional data file
Genes (12): MT-CO1, MT-ND3, MT-CYB, MT-ND5, MT-ND2, MT-CO3, MT-ND1, MT-ATP8, MT-ND4, MT-CO2, MT-ND6, MT-ATP6

Column: Table1.xlsx-Table_S6-Unnamed_9
Caption: Click here for additional data file
Genes (12): MT-ATP6, MT-CO1, MT-CYB, MT-ND3, MT-ND2, MT-ND5, MT-ND4L, MT-CO2, MT-ND6, MT-ND1, MT-ND4, MT-CO3

Column: Table1.xlsx-Table_S10-Unnamed_14
Caption: Click here for additional data file
Genes (13): MT-ATP6, MT-CO1, MT-ND6, MT-ND5, MT-CO3, MT-CYB, MT-ND3, MT-ATP8, MT-ND4L, MT-CO2, MT-ND1, MT-ND2, MT-ND4

Column: Table1.xlsx-Table_S11-Unnamed_15
Caption: Click here for additional data file
Genes (8): MT-ND2, MT-ATP6, MT-ND5, MT-ND6, MT-ND4, MT-ND3, MT-CO3, MT-CYB

Column: Table1.xlsx-Table_S13-Unnamed_8
Caption: Click here for additional data file
Genes (218): KCNJ6, MCM3AP, GTSE1, TRIM66, DVL3, CASZ1, PITPNM3, CACNA1E, XRN2, MRPL2, ADARB2, PANK2, TENM2, ALDH1L1, PARP14, SBF1, SF3B2, METAP1, FUT3, CRYL1, LIMK1, NEK3, MAP3K9, MED13L, IL10RA, F7, SMG9, LMTK1, XPNPEP2, SUPT16H, POP1, NINL, TMEM131, SYNE2, COL5A2, ACP4, SCN5A, GSDMC, RHOG, PCDHGA1, CHD9, CACNA1G, SLC6A20, DISP3, GABRP, KIF4A, ABHD1, MISP, MSRA, EP300, BUB1, CNKSR1, KNDC1, FHDC1, CFAP47, WNK3, KIF26B, POMT1, HERC1, DCX, SIPA1L2, CNTF, GLUD2, GAK, SELP, NCOA1, SMOC1, PCDH15, OR5H15, ST3GAL6, CKMT1B, GDAP1, SP100, CHD1L, TBK1, ABL1, NACA2, DNMT3A, TM6SF1, DHRS13, SS18, PCDHGC3, POU5F1B, PCOLCE, ARID1A, OR5AR1, ZNF582, TYMP, NMT2, CORO2B, TRIM25, UMOD, KIAA0825, CLEC4E, ONECUT1, MT-ATP6, ZNF185, KCNJ14, MYH7B, FAAH2, CSNK2A1, NSD1, SVIL, GRK4, ZC3H18, HECW1, ANKIB1, LAMP3, PGF, FAM110C, BMPR1A, ZNF512B, CUEDC1, TMPRSS15, PIGW, NF1, SLC34A3, TOP2B, ARHGEF40, DNAJC27, ART5, SEC62, TTLL7, NBPF9, TBXAS1, PCNX4, APBB2, C17orf75, TSNARE1, MMADHC, C2CD4A, RAB6B, FSIP2, TRAPPC2L, OR2S2, COL14A1, ZFP64, LAMB2, VPS18, APOA2, WSB1, GOSR2, LCOR, ABCC11, MTMR1, EEF1AKMT3, TDP1, FKBP1C, KIF20B, TMEM231, SLC12A7, NT5DC2, C1QTNF1, SERPIND1, PKD1, CCT2, FLNB, PCGF5, PAX4, PSMC1, MPRIP, ACSL3, DEF8, TJP1, GALC, CUX1, FLG, OR2B2, WDR81, SLC35E1, A2M, SMPD4, TMEM184A, TTLL6, KPNA2, XPC, MRPS23, NPHP1, SLC25A48, TMCC3, PXDNL, TP53I13, VAV2, MGLL, HECTD1, KANSL1L, UGT1A6, PDE4A, FBXO45, SLC27A1, NRBP1, PRDM2, APLP1, ATP1A3, NOTCH3, ENDOD1, UNC5CL, MTRR, ZFY, DUSP4, DSG3, AMIGO3, ACSF2, FGG, RARB, HSPG2, PAX1, CUL7, NPY5R, STMN2, FCAMR, CEP126, PDPR, KHNYN, RAB5IF, VAV3, HLA-F, DNAH8
